Gene lists read by software from the paper's tables and supplementary files (Rummagene). Names were converted to human gene symbols, whatever the organism studied; row order is not kept.

Genes (120): AKR1A1, ALG14, ANTKMT, APRT, ARPC1A, ATP5MC2, ATP5ME, ATP5MF, ATP5MJ, ATP5PF, BNIP1, BOLA2, BUD23, CCT3, CHCHD5, CKLF, CLPP, CLTA, COPE, COX17, COX6A1, COX6B1, COX6C, COX7A2, COX8A, CSNK2B, CYBA, DAD1, DDT, DPM2, DRG1, DYNLL1, DYNLRB1, EIF4E2, ELOF1, EMG1, EMP3, ENDOG, FIS1, GMFG, GMPPB, HIGD2A, HINT1, IDH3G, IFRD2, LAGE3, LGALS1, LRRFIP2, LSM10, LSM4, MAD1L1, MAD2L2, MEMO1, MICOS13, MRPL11, MRPL23, MRPL27, MRPL28, MRPL34, MRPL40, MRPL41, MRPL43, MRPL53, MRPL54, MRPS21, MRPS23, MRPS24, MRPS33, NAA38, NANS, NAXE, NDUFA1, NDUFA11, NDUFA12, NDUFA13, NDUFA9, NDUFB11, NDUFB2, NDUFB3, NDUFB7, NME6, NOP10, PDRG1, PMVK, POLR2I, POLR2L, POP7, PPP1CA, PSMB2, PSMB3, PSMB5, PSMD13, PSMD4, PYCARD, RAB5IF, RAB8A, RAE1, RBX1, RHEB, RLF, RNH1, RPS21, SCAND1, SDHB, SEC23B, SERF2, SF3B5, SKIC8, SNRPB, SNRPD2, SNRPG, STUB1, TRAPPC4, UBE2H, UBL5, UQCRQ, UXT, VPS25, ZNF189, ZNHIT1
Column: supp_g3.116.033894_TableS2.xlsx-TableS1-Unnamed_0
Caption: Supplemental Material

Genes (9): BCAT2, C14orf180, EIF4H, HIVEP2, LST1, LTBP3, SLC13A3, SNX17, STYXL1
Column: supp_g3.116.033894_TableS2.xlsx-TableS1-Unnamed_1
Caption: Supplemental Material

Genes (136): ACTR10, ACTR6, ALG5, ATP1B3, ATP5F1C, ATP5MG, ATP5PB, ATP5PD, BCKDHB, BRIX1, CASP9, CCT4, CCT6A, CDC23, CHCHD1, CHM, CNIH4, COPS5, COXFA4, CSTF2, CYB561, DHX36, DLD, DNAJA2, DPM1, EBAG9, EEF1AKMT1, ELOC, ENY2, ETF1, EXOSC9, FH, FRG1, FSAF1, FUBP1, GADD45GIP1, GFM1, GFM2, GGH, GLMN, GLRX2, GOLT1B, GPAM, GTPBP4, HARS2, HIBCH, HPRT1, HSPD1, ISOC1, LSM3, MAK16, METAP1, MGAT2, MRPL1, MRPL15, MRPL16, MRPL18, MRPL19, MRPL50, MRPS28, MRPS30, MTX2, MYC, NDUFAB1, NDUFC1, NDUFV2, NGLY1, NIPSNAP2, NOC3L, NOL11, NPTN, PBX2, PCNA, PDE12, PHYH, PIGY, PLAA, PNO1, POP4, PPA2, PPCS, PSMA2, PSMA4, PSMC2, PSMD12, PSMD14, PSMD6, PSMD7, PSPC1, RAD23B, RANBP1, RARS1, REEP5, RNF14, RNGTT, RPF1, RRP15, RSU1, SAP30, SAR1B, SCFD1, SDHD, SEC11C, SLC25A13, SPPL2A, SRP9, SSBP1, ST7, STRAP, STRN, TBPL1, TBX19, TMEM126A, TRNT1, TSLIG3A, TTC27, TXNDC17, UAP1, UBE2D2, UBE2N, UCHL5, UGDH, USO1, VAMP7, VBP1, VCF1, VPS26A, VRK1, WDFY1, WDR12, YAF2, YIPF1, YWHAG, ZBTB8A, ZC3H15, ZNF706
Column: supp_g3.116.033894_TableS2.xlsx-TableS1-Unnamed_3
Caption: Supplemental Material

Genes (23): AMMECR1, ARMC10, BCLAF1, CNOT2, DMAC2L, DNAJC7, FAM76A, GCLC, LGALS3, MAPKAPK5, METAP2, MTCP1, MTPN, NARS1, NCBP1, RSRC1, SET, SFPQ, SLC30A9, SLMAP, SPATS2L, SUB1, YWHAB
Column: supp_g3.116.033894_TableS2.xlsx-TableS1-Unnamed_4
Caption: Supplemental Material

Genes (79): ACSM3, ANP32B, AUH, BTF3, CBX3, CBY1, CD48, CLNS1A, COMMD6, DAP3, EEF1B2, EEF1D, EEF1G, EEF2, EIF2S3, EIF3E, EIF3F, EIF3H, EIF3L, EIF4B, FXR1, GNG10, HAUS4, IFTAP, IGBP1, INTS12, LY96, MRPL20, MRPL55, MYO18A, N4BP2L1, NOP53, NOPCHAP1, PABPC4, PFDN5, POLR1H, POLR2G, RACK1, RARS2, RBKS, RPL10A, RPL11, RPL17, RPL18, RPL22, RPL27, RPL3, RPL31, RPL35, RPL38, RPL4, RPL5, RPS10, RPS14, RPS19, RPS20, RPS24, RPS25, RPS5, RPS6, RPS9, RPSA, SCNM1, SEC11A, SRI, SRP14, SSR2, ST3GAL3, STX8, SUMO2, SYF2, TOMM20, TOMM7, TRAPPC5, TRMT5, UBA52, UBXN1, UFC1, ZFAND1
Column: supp_g3.116.033894_TableS2.xlsx-TableS1-Unnamed_6
Caption: Supplemental Material

Genes (16): BTBD3, CALML4, DPH5, DYM, FBXW8, GRIN1, LYRM2, MAX, PAX7, PGRMC2, RPL21, RTN2, SLC30A1, VNN1, ZCCHC7, ZNF277
Column: supp_g3.116.033894_TableS2.xlsx-TableS1-Unnamed_7
Caption: Supplemental Material

Genes (130): ACO2, ACOX1, ADHFE1, ALDH1B1, ANG, ARL3, ARPC5L, ATG2A, ATP5F1D, BTD, BYSL, C1QBP, CALCRL, CAMK1, CCNG2, CCT2, CDKN2C, CFAP20, CHCHD3, CIAPIN1, CKAP4, COQ9, CS, CTDSP1, DDX10, DLAT, DLST, DYRK3, EARS2, EIF3I, EIF4A3, EIF4G1, ERMAP, EXOSC4, EXOSC5, FARSA, FBXO22, FERMT3, FOXO1, GCAT, GGCT, GOT2, GPATCH4, GPN1, GPRC5B, GRPEL1, GSK3A, HNRNPAB, HSD17B11, IDH3A, IL1RAP, ILF2, JMJD6, KLF3, LAP3, LAPTM4B, LRP8, LTV1, MCAT, MCRIP2, MECR, MICAL2, MRPL12, MRPL21, MRPL24, MRPL39, MRPL4, MRPL46, MRPL58, MRPS15, MRPS5, MRPS9, NIFK, NME1, NME2, NOLC1, NUCLEOLIN, NUP42, ODC1, PDSS1, PINK1, POLDIP2, POLR2D, POLR3D, PPAN, PPAT, PPIH, PPP1R14B, PPP1R7, PREP, PRMT1, PSMD10, PSMD11, PSMD3, PSME2, PUM3, PWP1, QTRT1, RIOK2, RIOX2, RRP12, RRS1, RTN4IP1, RUVBL1, RUVBL2, SEH1L, SERTAD1, SLC20A1, SLC5A3, SNRPD1, SPR, SRRD, ST6GALNAC5, STIP1, SURF6, TEX10, THOP1, TIMP4, TIPIN, TLCD1, TRAP1, TRIP6, TTC5, TWF2, UBAC1, UCK2, UQCC4, UQCRC1, UTP11, WDR4
Column: supp_g3.116.033894_TableS2.xlsx-TableS1-Unnamed_9
Caption: Supplemental Material

Genes (27): ACOX3, ALAD, AP3B1, CAPN10, CCDC120, CLP1, DIAPH1, FASTKD1, GPI, HABP4, IL27RA, MAPK6, MRPL9, NUP155, OXSM, PAICS, RBM28, RBM39, RNASE4, SDHA, SH3BGRL3, TCTA, THEM4, THNSL1, TYRO3, UBFD1, ZPR1
Column: supp_g3.116.033894_TableS2.xlsx-TableS1-Unnamed_10
Caption: Supplemental Material

Genes (72): ADAM10, AFF4, AHR, AKAP10, AP3S1, ATL2, BECN1, BMP2K, C5orf24, C9orf72, CASD1, CCNT2, CD2AP, CDK8, CLASP2, CPEB2, CPTP, CRK, CSF2RB, CTTNBP2NL, CXCR4, DYRK1A, G3BP2, GMCL1, HERC4, HIF1A, HPS3, IPO5, ITPR2, ITPRID2, MAML2, MAN1A2, MIA3, MORC3, NCOR1, NEK4, NFYA, NLN, NR2C1, OGFRL1, PARP8, PCF11, PHF20L1, PIK3C2A, PRP4K, RBL1, RBL2, RCHY1, REV3L, RNF146, RNF8, RREB1, SEPTIN10, SF3B1, SLC71A2, SOS1, SOS2, TBL1XR1, TIA1, TIMM17B, TMED10, TSTD2, TTC14, TUBGCP3, VAPA, WASHC2C, WDR26, YTHDF3, ZCCHC8, ZFP36L2, ZMYND8, ZNF24
Column: supp_g3.116.033894_TableS2.xlsx-TableS1-Unnamed_12
Caption: Supplemental Material

Genes (18): ARMCX3, BPGM, CD46, CLIP4, CR1, CRTAP, CYB5R4, FIGNL1, MRE11, PMPCA, PPP1R8, RAB29, SEPTIN6, STAM2, TM6SF1, TRIM37, ZC3H14, ZNF230
Column: supp_g3.116.033894_TableS2.xlsx-TableS1-Unnamed_13
Caption: Supplemental Material

Genes (72): ANGEL2, ANKRD10, APBB3, APPBP2, ARGLU1, ARHGAP21, ARID2, BAZ2B, CCNL1, CENATAC, CGGBP1, CHD1, CHD6, CNOT6, CRYGS, DFFB, DIDO1, DMTF1, DNAJC27, EFR3A, EIF4A2, EIF4G3, ELF2, FAM76B, FBXO11, FNBP4, FOXJ3, FOXN2, GON4L, JMJD1C, KAT2A, KDM5B, KHDC4, LCAT, LUC7L, MBD6, MLLT10, NAPB, NFXL1, NIN, NKTR, NOTCH2, OGA, OGT, PCBP2, PCMTD1, PHIP, PIGA, PTBP2, RBM5, RFC1, RNF38, RPS6KB1, RSBN1, SHPRH, SLTM, SMAD5, SON, STAG1, SUZ12, TAF1C, TAF4, TARDBP, THOC1, UBR5, USP47, WASL, XRN1, ZMYM4, ZNF280C, ZNF451, ZNF627
Column: supp_g3.116.033894_TableS2.xlsx-TableS1-Unnamed_15
Caption: Supplemental Material

Genes (19): ANKRA2, ATG5, ATP9B, ATXN1, CNOT8, CRBN, DNAH1, ENTR1, FAR1, LEAP2, MKLN1, PCBD2, RCN3, SLC30A7, THUMPD1, TIMM29, VPS36, WDR36, ZBTB33
Column: supp_g3.116.033894_TableS2.xlsx-TableS1-Unnamed_16
Caption: Supplemental Material

Genes (28): ATP5F1C, ATP5MC2, ATP5ME, ATP5MF, ATP5MG, ATP5PB, ATP5PD, ATP5PF, COX17, COX6A1, COX6B1, COX6C, COX7A2, COX8A, COXFA4, NDUFA1, NDUFA11, NDUFA9, NDUFAB1, NDUFB2, NDUFB3, NDUFB7, NDUFC1, NDUFV2, PPA2, SDHB, SDHD, UQCRQ
Column: 3361.nxml--Gene
Caption: evidence for association (P < 10−5) with the expression of several other OXPHOS genes (**Table 5**)  Association of PARK2 rs192804963 with human macrophage expression of 28 OXPHOS genesM19 OXPHOS genesSDHBNDUFB3COX17ATP5IUQCRQCOX7A2ATP5J2NDUFB2COX6CCOX8ANDUFA9ATP5G2COX6A1NDUFA11NDUFB7COX6B1ATP5JNDUFA1M15 OXPHOS genesATP5F1PPA2NDUFC1NDUFA4ATP5C1SDHDATP5LNDUFAB1ATP5HNDUFV2

Paper: PMC5068955
